Paper: PMC4783957
Gene lists read by software from the paper's tables and supplementary files (Rummagene). Names were converted to human gene symbols, whatever the organism studied; row order is not kept.

Column: ijms-17-00225.nxml--Gene
Caption: **Table 1**  Association between single-nucleotide polymorphisms SNPs and response to anti-tumor necrosis factor (TNF) drugs (infliximab and/or adalimumab) in patients with inflammatory bowel diseaseCASP9FASLGFCGR3AIL23RTNFRSF1BATG16L1IL1BIL1RNTLR9TLR2CD14IL17ALTATNFTNFAIP3IL6LY96TLR4IFNGTNFRSF1AMAP3K14
Genes (21): TNFAIP3, TNFRSF1B, TNF, TNFRSF1A, IL6, CD14, ATG16L1, IL17A, IL1B, FASLG, IL1RN, IL23R, LTA, TLR4, CASP9, LY96, TLR2, TLR9, FCGR3A, IFNG, MAP3K14
